Paper: PMC8647835
Source: Rummagene, which extracts columns of genes from supplementary tables. Genes are given as human symbols even where the study used another organism, and not in the table's order.

Column: supp_gr.264705.120_Supplemental_Table_S6_THIRD_REVISION.xlsx-Open_intersect_DEG5k-Gene
Caption: Supplemental Material
Genes (22): FOCAD, CD80, FBXO4, VNN2, GUCY1B1, APBB3, SLC9A9, SLC35A4, PLCB1, SELL, IL2RG, LMCD1, S100A4, CARD16, FRY, MREG, STX11, OTUD1, CD58, AK4, GIMAP2, EGLN3

Column: supp_gr.264705.120_Supplemental_Table_S6_THIRD_REVISION.xlsx-Open_intersect_DEG100k-Gene
Caption: Supplemental Material
Genes (61): ATP2B4, GIMAP6, SELL, WNT10A, SLC2A3, SPMIP7, S100A13, MXI1, FBXO4, ADPRH, GAS2L3, EGLN3, GSTO2, SLC35A4, STX11, PARP14, LILRB1, C10orf143, EVC2, VNN2, MX2, FOXO3, BMPR2, NUP62CL, ZNF726, LMCD1, S100A4, CD80, MREG, DNAJC15, AK4, AIM2, EML6, GPD2, ZNF680, GIMAP2, RIGI, GUCY1B1, IL2RG, APBB3, PELI2, OTUD1, ELL2, FOCAD, PLGRKT, GNB4, FRY, NEK6, MSR1, MOXD1, LNP1, DUSP10, TNFAIP3, PLEK, CARD16, CD58, PLAAT4, SLC9A9, S100A6, PEG10, PLCB1

Column: supp_gr.264705.120_Supplemental_Table_S6_THIRD_REVISION.xlsx-Closed_intersect_DEG5k-Gene
Caption: Supplemental Material
Genes (12): MSH6, SLC25A15, SLC25A24, NT5C3B, SDR42E1, ENGASE, BMP6, ZNF726, VAV3, MAPK13, LXN, KDF1

Column: supp_gr.264705.120_Supplemental_Table_S6_THIRD_REVISION.xlsx-Closed_intersect_DEG100k-Gene
Caption: Supplemental Material
Genes (38): NTN3, ENGASE, MED13L, VAV3, BMP6, SDR42E1, TBC1D4, TMEM191B, EML6, LXN, VILL, EPS8L2, SLC25A24, CTSD, LRP11, MSH6, TESC, HLA-DQA1, LTB, URGCP, STK32C, CHST12, NR5A2, TOR4A, CCR10, EHMT1, MAPK13, KDF1, PARP14, NT5C3B, SLC27A5, ZBTB7B, DECR2, LGALS3BP, ZNF726, UBE2D4, SLC25A15, CXCR5

Column: supp_gr.264705.120_Supplemental_Table_S11.xlsx-Loop-DEG_promoter_Intersect-gene
Caption: Supplemental Material
Genes (52): SLC35A4, FGR, APOBEC3G, TNFAIP3, TBKBP1, APBB3, COL9A2, ENO2, DDB2, DGAT2, MSH6, SCIMP, MAP4K4, ANXA2R, NTN3, SLC27A5, ZBTB7B, WNT10A, MEGF11, TBC1D4, ARHGAP24, VPS37B, LY9, TNFSF9, EHMT1, NAPSA, IDH2, TNFRSF13B, CHST12, HCST, DTX4, KHK, MAPK11, CD84, F12, HLA-DOB, RELB, IL1B, CPEB4, AGMAT, CXCR5, PLGRKT, BATF, CD1D, CCR10, MEI1, H4C13, STK32C, CHI3L2, TCTN1, SLAMF1, MX2

Column: supp_gr.264705.120_Supplemental_Table_S10.xlsx-EBNA2_Loop_TF_RELI-Label
Caption: Supplemental Material
Genes (305): GLIS1, JUNB, ZFHX3, NKX2-2, KDM5A, POLD3, REST, POU5F1, POU2F2, ARID3A, TCF12, TAF1, KAT8, CEBPA, WRNIP1, ARNT, RBPJ, NR2F2, CDX2, SMARCB1, HOXA10, HNF4A, MNT, GMEB2, SPIB, CEBPG, SOX4, SUPT20H, HMGN1, MYC, ELF1, SOX2, GLI3, VEZF1, RB1, ZNF143, ZEB1, ESR2, BRD3, JUND, NFYC, BHLHE40, MAZ, ZKSCAN1, HOXA13, LYL1, POLR3A, PRDM14, SNAPC4, SMC4, ZBTB7B, EHF, PML, RBBP5, SRF, TBX3, SIN3A, PPARGC1A, GATA3, MXI1, NIPBL, SNAPC5, CTCF, RNF2, SMAD1, BCL3, RAC3, SRCAP, FOSL1, TRIM24, TEAD4, NRF1, SNAPC1, ETV5, TBX21, IRF2, SPI1, NFKB1, ATRX, SMAD3, FEV, SUZ12, BRD4, CDK9, BCOR, AHR, E2F4, STAT1, TAL1, EP300, LMO2, MYBL2, USF1, ESRRA, UBTF, NFKB2, MEIS1, KDM5B, RFX2, ZNF263, GREB1, BARHL1, NELFA, THAP1, STAT5B, SMC3, CHD2, NFAT5, TCF3, STAG1, ETV7, PHF8, BCL11A, FOXM1, SP2, POLR2A, ATF3, FOXA2, ZNF250, ELK4, TAT, NANOG, TFAP4, ZNF407, HDAC6, EZH2, IRF1, MYB, IRX3, PBX1, GATA6, BRCA1, HNF4G, NKX3-1, TRIM28, BACH1, MAFF, SMC1A, RUNX1T1, STAT5A, CTNNB1, SREBF1, NFIL3, ESR1, PRDM1, CEBPB, IRF3, ATF2, RFX5, CTCFL, GTF3C2, ERG, NCOA1, NCOR1, STAT4, ZNF274, KAT5, IRF4, FOXG1, GFI1B, ZNF76, FOS, FOXP2, SMAD2, E2F1, ORC1, ASCL2, NFYA, NFATC2, MAFK, FOXH1, GLI2, ETS2, DBP, STAT3, ZBTB7A, TP53, ZNF217, BATF, RUNX2, ZZZ3, FOXD2, NFATC1, BARX2, CEBPD, TAF3, SFMBT1, ZBED4, NPAT, ATOH1, TFAP2A, INO80, PBX3, NR2C2, BDP1, HDAC8, ERAL1, DCP1A, AR, EGR1, TCF4, ONECUT1, GTF2B, SMARCC1, SMAD4, RBCK1, CLOCK, RAD21, USF2, RARG, GATA4, NEUROG3, PAX5, SP1, RUNX3, PPARG, TBP, GABPA, MZF1, LHX2, KLF5, MTA3, BCLAF1, HINFP, SMARCA4, ZNF236, FLI1, CREBBP, NCOR2, TFAP2C, NFYB, CTBP2, ETV4, PRAME, YY1, TAF2, AEBP2, NKX2-1, MAX, FOSL2, RFX1, PGR, HES2, RXRA, GMEB1, IRF5, E2F2, ATF1, NFE2L2, ZBTB33, TERF1, RUNX1, FOXP1, NFIC, DLX1, TAF7, RCOR1, BRD2, GATA1, STAT2, FOXA1, MBD4, GTF2F1, NR3C1, SAP30, TERF2, NOTCH1, NFE2, CHD1, EOMES, SIX5, ETS1, TFDP1, TP73, SP4, TEAD2, ATF5, CREB3L4, JUN, SETDB1, HMGN3, CREB1, VDR, TBL1XR1, BCL6, ZNF706, HES4, TCF7L2, TP63, SP3, RELA, IKZF1, GATA2, KLF4, MEF2C, HOXA1, NR2F1, GATAD1, SIRT6, KLF3, GPS2, HOXA2, HOXA7, ETV1, SMARCC2

Column: supp_gr.264705.120_Supplemental_Table_S10.xlsx-EBNA2-_Loop_TF_RELI-Label; supp_gr.264705.120_Supplemental_Table_S10.xlsx-Uninfected_Loop_TF_RELI-Label; supp_gr.264705.120_Supplemental_Table_S4.xlsx-EBNA2_Ramos_ChIP_RELI-Label; supp_gr.264705.120_Supplemental_Table_S4.xlsx-EBNA2_GM12878_ChIP_RELI-Label; supp_gr.264705.120_Supplemental_Table_S4.xlsx-EBNA2_open_chromatin_RELI-Label; and 1 more
Caption: Supplemental Material
Genes (330): GTF3C2, CREBBP, TP73, CHD2, E2F4, RBPJ, ARNT, MAX, CREB1, CBFA2T3, MAZ, CTCF, SP3, CDX2, SOX4, TP53, TCF7L2, HNF4G, TBL1XR1, MAFF, HMGN1, GATA4, PRAME, ZBED4, SMAD3, CCNT2, TAF2, NANOG, TAT, ATF2, NFAT5, MECOM, SRCAP, NPAT, UBTF, IKZF1, SMAD4, CEBPB, NFATC2, STAT1, BARX2, HOXC6, TAF3, CASP8AP2, MYC, PHF8, ZNF76, USF1, NKX3-1, WRNIP1, HES2, BCL11A, HOXA1, GREB1, NFYA, INO80, BDP1, IRF1, GMEB2, SMC3, IRF5, SUZ12, FEV, ETV7, NFE2L2, POU2F2, RUNX2, KLF4, HMGN3, ATF1, ZKSCAN1, SRF, PBX3, SMARCC2, STAG1, SP4, SP1, RBBP5, TFAP4, GATA2, E2F1, HES4, BRD2, ERG, RFX1, GPS2, PRDM1, FLI1, ZNF274, POLD3, CHD1, E2F8, BATF, ETS2, CEBPG, NR3C1, YY1, CREB3L4, BACH1, HDAC2, CLOCK, TEAD4, JUN, TRIM28, PML, HDAC8, MTA3, EGR1, DBP, ZBTB33, EBF1, HOXA10, LMO2, ETV1, NKX2-2, STAT2, NFKB2, HNF4A, MXI1, FOXG1, MZF1, RUNX3, ELF2, NFATC1, HDAC6, ESR1, TBX3, NFKB1, BRD4, CTNNB1, RARG, ZNF217, NR2F1, FOXD2, PRDM14, IRF3, MYB, TCF3, JUNB, BCL3, NCOR1, THAP1, TAF1, GLI2, FOXP2, RNF2, BRD3, ETS1, SMARCB1, ESR2, NFYB, HSF1, SP2, MEIS1, PPARG, E2F2, BARHL1, CBX3, PAX5, FOXM1, SFMBT1, LYL1, NELFA, MEF2C, SETDB1, BRF2, EHF, STAT5B, EOMES, NEUROG3, SMARCC1, SPI1, ERAL1, NKX2-1, FOSL1, KAT5, NCOA1, SMARCA4, AR, PBX1, ETV4, MBD4, NOTCH1, KAT8, MNT, CTBP2, RCOR1, USF2, SAP30, ZZZ3, IRF2, NR2F2, SIRT6, NRF1, ZNF706, FOS, RAC3, TCF4, ZBTB7B, ZBTB7A, SIX5, POU5F1, MED1, EZH2, ELF1, VDR, REST, NIPBL, TBX21, ETV5, KDM5B, TRIM24, KLF3, IRF4, TEAD2, STAT5A, FOXH1, POLR3A, GTF2F1, TERF1, ORC1, SNAPC4, SMC4, JUND, MED12, ZNF407, GMEB1, GABPA, CAMTA2, TP63, GATA6, RFX2, BHLHE40, TAF7, HINFP, GATAD1, ATF3, NFIC, HBP1, RFX5, TAL1, RELA, RXRA, FOXA1, LHX2, TFAP2C, NFIL3, RAD21, TBP, RUNX1T1, ATOH1, FOSL2, SIN3A, PPARGC1A, FOXP1, ONECUT1, EP300, AHR, TERF2, FOXA2, ZNF263, HOXA13, BCLAF1, ELF5, SREBF1, PGR, NR2C2, SUPT20H, RBCK1, CDK8, E2F6, VEZF1, CBFB, GLI3, MEF2A, ESRRA, GLIS1, ARID3A, ZFHX3, SMC1A, ZEB1, NFE2, POLR2A, SPIB, TFAP2A, DCP1A, RUNX1, IGF1R, KDM5A, MYBL2, RB1, TFDP1, ZNF250, DLX1, ATF5, CEBPD, ATRX, CDK9, GATA3, SNAPC1, KLF5, NCOR2, AEBP2, NFYC, CTCFL, GTF2B, BRCA1, ASCL2, SMAD2, ZNF143, MAFK, CEBPA, ZNF236, SNAPC5, BCL6, SOX2, HOXA2, HOXA7, STAT4, STAT3, ELK4, SMAD1, GATA1, IRX3, E2F7, GFI1B, BCOR, ELK1, TCF12, HDAC1

Column: supp_gr.264705.120_Supplemental_Table_S1.xlsx-EBNA2_DEGs-Gene
Caption: Supplemental Material
Genes (338): ECHDC1, PCED1B, GGACT, GPD2, EGLN3, DUSP10, PROCR, GYPC, COL9A2, ANK2, ANXA6, GSDMA, COL5A1, SARDH, TMC6, HLA-DQA1, TLR3, MRI1, TOR4A, CEP19, LLGL1, APOBEC3D, BCAR3, CYB5A, PARVG, JAZF1, SLC22A5, MSR1, NR5A2, TBX10, SOX4, MAP1B, DDB2, MTCL2, C8G, MPP7, FNDC10, MCF2L2, PLCB1, B3GNT7, MT1X, CES3, MED13L, BST1, GTF3C3, CLEC2B, DENND5B, MSH6, HBEGF, BCL3, DUSP16, GLS2, AIM2, PNMA8A, LBH, IGSF6, CD80, PRKCQ, TNFRSF13B, MELTF, SLAMF1, BMPR2, GCNT1, CAB39L, NUCB2, GIMAP2, KHK, ALKBH3, PYCARD, ZMIZ1, LINGO3, PIGH, ZNF680, ENGASE, FSD1, TESC, KBTBD8, DGAT2, STK32C, SLC25A29, SLC25A15, AGMAT, CBR1, BATF3, PLEK, PIEZO2, H1-3, SELL, SH3BP2, F12, WNT10A, SGCB, LILRB1, SDR42E1, FZD3, VAV3, PARP14, LDLRAD4, HEATR6, IFITM1, B4GALT6, DNAI3, APOL5, B3GLCT, MOXD1, LGALS3BP, CHI3L2, PARP3, FGR, ZNF726, SLC27A5, MPST, B4GALNT1, CPEB4, TNFSF9, LRP11, NEK6, DNAJC15, CREBL2, PLAAT4, SCD5, SLA2, MX2, COPZ2, KHDRBS3, POF1B, TMEM191B, LMCD1, ZBTB7B, MLLT11, APBB3, MAG, SNN, P2RX5, GAS2L3, CTSD, TRIM42, MAP3K8, ADGRL1, METRNL, VILL, SLC27A2, LIMD1, PACS2, EML6, FAXDC2, OPTN, CTH, MXI1, NECTIN1, GFI1, SLC2A3, PEPD, SRD5A3, ACY3, GNB4, BMP6, SFMBT1, DAB2IP, ATP2B4, S100A6, KCNN4, IVD, PEG10, ZNRF1, ATP1B1, STXBP6, RCN1, GJC1, TEX9, LZTS1, UNC119, CCR10, SLC25A24, SCMH1, CD86, HVCN1, ADPRH, NAPSA, MAPK13, FUT8, TBC1D4, H4C13, TNNT3, JAG2, LRATD2, AGO4, DTX4, KREMEN2, LRFN4, SPTBN1, MEGF11, CARD16, HELQ, TSPAN13, ZNF594, EVC2, ERN1, SLC15A2, CD82, DGKI, RIGI, TUBB2A, EEPD1, TCTN1, GPR22, GSTO2, GIMAP6, XKRX, RASGRP1, C10orf143, FOCAD, RGS10, HSPG2, ZNF878, SPNS3, LY9, NT5C3B, TST, ATP6V0A1, FBXO4, NETO2, TNFAIP3, SLC35A4, SCIMP, CHST4, BATF, SPMIP7, MAP4K4, PELI2, HMX2, TM6SF1, EHMT1, OTUD1, HCST, STX11, ECE1, CGN, CXCR5, DMXL2, PPP1R26, NEUROG2, LTB, IL2RG, ANXA2R, TPST1, CRIM1, DYRK3, GASK1B, SH3PXD2A, DECR2, CBLN3, SYP, TOX, SYNE3, CYSTM1, ZNF585B, ZNF165, MAP1A, MREG, PLGRKT, CCDC144A, IDH2, CYP2U1, LYSMD2, CD1D, ELL2, NECAB1, EPS8L2, IFITM2, AK4, S100A4, SMAD6, ZDHHC8, APOBEC3G, NUP62CL, SLC30A4, SMIM18, HLA-DOB, PLEKHG4, IFIT5, KDF1, UBE2D4, GUCY1B1, MAP3K20, APOBEC3F, BSPRY, VNN2, MCTP1, MEI1, SLC9A9, LMO2, VPS37B, CHST12, TIMD4, ARHGAP24, CHPT1, ARHGEF3, URGCP, P2RY10, S100A13, GABRR2, IL1B, IFI27L2, ZNF550, FGD6, GRK5, ASPH, FRY, ITGB1, CDKN1B, NRN1, ITGA3, RFK, IQGAP2, RELB, BCL2A1, TBKBP1, CD84, TDRKH, SMARCD3, RHPN1, CD58, LXN, NTN3, FOXO3, ANXA2, EIF2AK2, BTLA, PPM1J, CENPV, PCED1A, ENO2, IRF5, LNP1, CARD6, BTBD6, MAPK11

Column: supp_gr.264705.120_Supplemental_Table_S1.xlsx-Non-EBNA2_EBV_DEGs-Gene
Caption: Supplemental Material
Genes (56): TNFAIP2, ATF5, LMO4, ISL2, BCL2, RASL10B, RPP25, SMAD7, ANXA5, JUP, ARRDC3, ADM, EFNB1, SPSB1, ID1, BIN2, PECR, TCP11L2, FAM3B, LRRC14B, PIP5K1B, TNFRSF21, USP40, SNTB1, GSDME, KMO, CUX2, PPM1M, BHLHA15, SMO, DDIT4, IL7R, CLGN, RIMS3, SLC38A2, KIF21B, STC2, INHBE, PRKCB, CLMB, LOC728392, CLDN23, CNBD1, SETBP1, DNAJC12, MX1, LHFPL6, ZNF483, ASAP3, TSC22D3, CTTNBP2NL, PREX1, EML5, CLEC17A, RAPGEF2, SPOCK2

Column: supp_gr.264705.120_Supplemental_Table_S14.xlsx-EBNA2_Allelic_binding-GENE
Caption: Supplemental Material
Genes (18): UBAC2, PRKCB, SLC1A2, IKZF2, UBASH3A, PLEK, PRM1, LYN, ZMIZ1, IL10, SMAD3, HLA-DQA1, TNFRSF14, LSP1, IKZF3, SLC15A4, HLA-DRB1, CD80
